Paper: PMC8770385
Source: Rummagene, which extracts columns of genes from supplementary tables. Genes are given as human symbols even where the study used another organism, and not in the table's order.

Column: 18_2021_Article_4035.nxml--Gene
Caption: GAPDHACTBHPRT1AXIN2TERTIL6IGFBP4IGFBP5IGFBP7CDKN1ACCL2
Genes (11): ACTB, CDKN1A, IGFBP4, AXIN2, HPRT1, TERT, IL6, CCL2, IGFBP7, IGFBP5, GAPDH

Column: 18_2021_4035_MOESM3_ESM.xlsx-SASP_Coppe-symbol
Caption: Supplementary file3 (XLSX 19 KB)
Genes (66): ICAM1, NRG1, KITLG, IL15, TIMP1, SERPINB2, GDF15, PLAUR, CXCL2, HGF, CCL3, CSF2, CTSB, STC1, CCL16, CXCL8, FAS, VEGFA, IL6ST, VEGFD, CXCL3, IGFBP2, AREG, NGF, CCL8, MMP14, IL1A, IL6, PGF, CCL20, FGF7, SERPING1, CCL2, MMP10, PLAT, TNFRSF10C, MMP1, FGF2, SERPINE1, TNFRSF1A, PLAU, VEGFC, IGFBP6, EGFR, TNFRSF11B, PIGF, EREG, IGFBP7, MMP3, ICAM3, MMP12, VEGFB, IL13, IGFBP3, CCL26, CXCL1, EGF, TIMP2, IL7, CXCL12, MMP13, ANG, IGFBP4, CCL13, IL1B, MIF

Column: 18_2021_4035_MOESM3_ESM.xlsx-Repair_Woods-symbol
Caption: Supplementary file3 (XLSX 19 KB)
Genes (121): RAD51C, SETMAR, FANCF, NTHL1, BRCA1, APTX, XRCC4, DCLRE1C, MBD4, ERCC4, FANCL, RAD51B, TREX1, NEIL2, RPA1, MPG, PNKP, TDP1, ENDOV, FAN1, RAD54L, NBN, RPA2, PRKDC, MLH1, FANCI, FAAP24, SMUG1, LIG3, NEIL3, SLX1B, PMS2, ERCC6, APLF, FANCE, MUS81, XRCC6, MSH4, XRCC5, H2AX, SLX4, TDP2, MLH3, MSH3, NHEJ1, RBBP8, CETN2, ERCC8, ALKBH3, MSH2, RPA4, UVSSA, NABP2, MSH5, ALKBH2, BLM, PMS1, PARP2, XRCC2, EME1, XAB2, FEN1, DCLRE1B, ERCC5, PARP1, RAD51, UNG, HELQ, LIG4, EME2, RECQL4, RDM1, MRE11, GEN1, DCLRE1A, MSH6, PALB2, XPC, ERCC1, TREX2, NEIL1, FANCC, DDB1, MMS19, RECQL, CHAF1A, RPA3, TDG, MUTYH, XRCC1, WRN, RAD54B, DMC1, FANCA, APEX2, FANCD2, RAD50, PARP3, RAD23B, MGMT, LIG1, SLX1A, RAD52, SPO11, APEX1, XRCC3, RAD51D, EXO1, ATM, FANCG, DDB2, RAD23A, FAAP20, BRIP1, XPA, OGG1, BRCA2, FANCB, FANCM, PRPF19, RECQL5

Column: 18_2021_4035_MOESM3_ESM.xlsx-Paracrine_Acosta-GeneSymbol
Caption: Supplementary file3 (XLSX 19 KB)
Genes (65): MMP10, IL1B, GFPT2, IL13RA2, G0S2, OSGIN2, MMP1, CCL20, CXCL8, PTPRN, IRAK2, PTGES, LIF, CYP2S1, CA12, CXCL5, SLC39A14, HBEGF, NT5E, TMEFF2, NFKBIZ, PAQR5, C3, CDCP1, IRAK3, AREG, IER3, CLDN1, SLC16A6, EREG, CXCL3, SLC6A15, NRG1, ACAD11, IL7R, TFB1M, NR4A2, IL1A, IL11, RASGRP3, SLC7A2, CXCL1, PTGS2, SPRY4, IL6, SERPINB2, SLC22A4, RGS5, RASGRF2, CXCL6, TNFSF15, FGF2, TMEM156, MMP3, STC1, RGS4, BMP2, SMOX, ZC3H12A, KYNU, TNFAIP3, IL24, PLA2G4A, CXCL2, ITGA2
